Paper: PMC12835132
Source: Rummagene, which extracts columns of genes from supplementary tables. Genes are given as human symbols even where the study used another organism, and not in the table's order.

Column: 41467_2025_67745_MOESM1_ESM.pdf-5-CD4
Genes (13): CCR7, CD27, CD28, CD8A, CD8B, CXCR3, FAS, IL2RB, IL7R, LEF1, PTPRC, SELL, TCF7

Column: 41467_2025_67745_MOESM1_ESM.pdf-12-Unnamed_0
Genes (27): APC, BCL2, CCR7, CD226, CD27, CD33, CD4, CD69, CD8A, CD96, CTLA4, CXCL12, CXCR4, DUSP1, GAPDH, HAVCR2, IL7R, KLRB1, KLRG1, LAG3, NECTIN2, PTPRC, SELL, SLC2A1, TCEAL1, TIGIT, TNFRSF18

Column: 41467_2025_67745_MOESM3_ESM.xlsx-Supplementary_Data_1-Unnamed_0
Genes (211): ABCC3, ACTN1, ADAMTS1, ADGRD1, ANPEP, ANXA2, ANXA3, AQP1, AQP3, ARHGAP10, ARHGAP24, ASGR2, ASIC1, AVPI1, BLVRB, BMPR1A, BMX, BST1, CCR1, CCR2, CCR3, CCR5, CD101, CD14, CD151, CD163, CD177, CD180, CD19, CD1C, CD1D, CD1E, CD2, CD276, CD300C, CD300LB, CD3D, CD4, CD68, CD70, CD86, CD9, CD96, CDC42EP1, CDH4, CEACAM3, CEACAM6, CEACAM8, CEBPE, CLEC10A, CLEC12A, CLEC2A, CLEC4D, CLEC5A, CLEC7A, CLECL1, COL17A1, COLEC12, CRIP2, CSF1R, CSMD3, CX3CR1, CXCR2, CXCR3, DDIT4L, DGKG, DLGAP3, DLL1, DTNA, DYSF, EDIL3, EFNB1, EHD4, EPHB1, EPHB2, EPS8, FCER2, FCGR1A, FCGR2A, FCGR3A, FGR, FIGN, FRMD3, FZD2, GJA1, GPAT3, GPC4, GTSE1, HCAR2, HCAR3, HCK, HCST, HMOX1, HOMER3, ICAM1, IGF2R, IKZF3, IL10RA, IL13RA1, IL18RAP, IL1R1, IL1R2, IL2RA, IL2RB, ILDR2, IPCEF1, ITGA1, ITGA2B, ITGAM, ITGAX, ITGB5, ITGB7, ITPKA, JAG1, KCNE3, KCNJ15, KIF17, KIF21A, KIF26A, KLHDC7B, LAT, LGALS3, LIFR, LILRB4, LONRF3, LOXHD1, LRP1, MAMDC2, MCEMP1, ME1, MFSD2A, MKRN3, MYOF, NCAM1, NCAM2, NECTIN3, NEO1, NHS, NINJ2, NRP1, NT5E, NTSR1, OLFM4, OLR1, OSCAR, OSR2, PAK6, PCDHGC3, PDE4A, PDGFRB, PDLIM1, PLAAT5, PLAUR, PLEKHG3, PPP1R27, PRAME, PRRT4, PSCA, PTAFR, PTGFRN, RASSF4, RFTN2, RHAG, RRAD, RTN4R, RYR2, S100A16, S100A6, S100A9, S1PR1, SAMHD1, SDC2, SDC4, SHANK1, SIGLEC14, SIGLEC5, SIGLEC6, SIGLEC7, SIGLEC9, SIRPB1, SIRPB2, SLAMF6, SLC16A9, SLC2A3, SLC31A2, SLCO4C1, SLITRK6, STAB1, STEAP4, TACSTD2, TGM2, THBD, THBS1, TLR2, TLR4, TLR8, TMEM121B, TMEM176B, TNFRSF8, TNNI2, TOGARAM2, TP73, TREM1, TRIB1, TRIM36, TRPV3, TYROBP, UBE2C, UBTD1, VSIG4, ZNF185

Column: 41467_2025_67745_MOESM4_ESM.xlsx-Supplementary_Data_2-Unnamed_0
Genes (73): AQP3, ARHGAP10, ARHGAP24, AVPI1, BLVRB, CCR1, CCR2, CD163, CD180, CD1D, CD86, CD96, CEACAM6, CEACAM8, CLEC4D, CLEC5A, CLECL1, CSF1R, CX3CR1, CXCR2, DGKG, DYSF, EFNB1, EHD4, EPS8, FCGR1A, FGR, FRMD3, GJA1, GTSE1, HCAR2, HCAR3, HCK, HOMER3, IGF2R, IL18RAP, IL1R1, IL2RA, ILDR2, IPCEF1, ITGA2B, ITGB5, ITGB7, KCNE3, LGALS3, ME1, MYOF, NCAM1, NINJ2, NT5E, OLR1, OSCAR, PLAUR, PLEKHG3, PRAME, RASSF4, RHAG, S100A9, SDC4, SIGLEC14, SIRPB1, SIRPB2, SLAMF6, SLC16A9, SLCO4C1, STEAP4, THBD, TLR4, TLR8, TREM1, TYROBP, UBE2C, VSIG4

Column: 41467_2025_67745_MOESM5_ESM.xlsx-Supplementary_Data_3-Unnamed_0
Genes (304): ADAM23, ADAMTS1, ADAMTS2, AMPH, ANXA2, ANXA3, APOD, AQP1, AQP3, ARHGAP24, ARK2C, ART4, ASGR2, ATP2B2, ATP2C2, AXIN2, B3GALT2, BMPR1A, CACNA1E, CACNA1I, CADM1, CAMK2A, CCDC170, CCR1, CCR3, CCR4, CCR6, CCR7, CCR8, CD101, CD14, CD160, CD163, CD177, CD1A, CD1B, CD1C, CD1D, CD1E, CD2, CD200R1, CD207, CD209, CD247, CD27, CD276, CD28, CD300C, CD300LB, CD3D, CD3E, CD3G, CD4, CD5, CD6, CD68, CD7, CD70, CD80, CD86, CD8A, CD8B, CD93, CD96, CDC42EP1, CDC42EP3, CEACAM1, CEACAM3, CEACAM6, CEACAM8, CFB, CLEC10A, CLEC4A, CLEC4D, CLEC4F, CLEC7A, CLECL1, CLIC5, CNR1, COL17A1, COL4A5, COL5A3, COL6A2, CR1, CREB5, CRIP1, CRIP2, CRTAM, CSPG4, CTLA4, CX3CR1, CXCR2, CXCR6, DCHS2, DDIT4L, DNAH6, DOCK4, DSC2, DSC3, DSP, DTNA, DYSF, EDIL3, ELAPOR1, ENTPD1, EPB41L4B, EPHB2, EPS8, ERVFRD-1, F3, FASLG, FCAR, FCER2, FCGBP, FCGR1A, FCGR2A, FCGR3A, FCGR3B, FCRL3, FEZ1, FFAR4, FGR, FIBCD1, FUT3, GAS7, GCKR, GJB6, GLDN, GLIS2, GPC4, GPR20, GPRC5A, GYPA, GYPB, HAVCR1, HCAR2, HCAR3, HCK, HFE, HOMER3, HRH1, HTR7, ICAM1, ICOS, IFITM1, IKZF3, IL10RA, IL13RA1, IL18RAP, IL1R1, IL1R2, IL21R, IL2RA, IL2RB, IL33R, IPCEF1, ITGA1, ITGA8, ITGAM, ITGAX, ITGB2, ITK, KCNJ15, KCNQ1, KIF19, KIF26B, KIR2DL1, KIR2DL3, KIR2DL4, KIR2DS4, KIR3DL1, KIR3DL2, KISS1R, KLRB1, KLRC1, KLRC2, KLRD1, KLRK1, KNDC1, LGALS3, LIFR, LILRA1, LILRA6, LILRB1, LILRB2, LILRB3, LOXHD1, LPAR3, LRP1, LZTS1, MAMDC2, MCAM, ME1, MET, MMP25, MRC1, MRGPRF, MS4A14, MSR1, MYOF, NAMPT, NCAM1, NCR2, NCR3, NFAM1, NGEF, NHERF2, NHS, NLRC4, NT5E, OLFM4, OLIG2, OLR1, OSBPL10, OSCAR, PCDH1, PDCD1, PDE4A, PDGFRB, PHOSPHO1, PI16, PI3, PIEZO2, PLAUR, PLCD3, PLEKHG3, PLEKHO2, PLIN4, PPEF1, PPL, PRAME, PTAFR, PTGFRN, PTK6, PTPRG, PTX3, RAET1G, RAI2, RAPH1, RASGRP4, RASSF4, RFPL2, RRAD, S100A16, S100A9, S1PR1, SCN5A, SDC2, SGCE, SIGLEC14, SIGLEC5, SIGLEC7, SIGLEC9, SIRPB1, SLAMF1, SLAMF6, SLC16A3, SLC24A4, SLC2A3, SLC34A1, SLC4A1, SLC6A7, SLCO4C1, SOCS3, SORT1, SPATA12, STAB1, STEAP4, STOML3, SYPL2, TACC2, TACSTD2, TEX14, THBD, THBS1, THBS2, TJP3, TLR4, TLR8, TMEM176B, TNFRSF10C, TNFRSF12A, TNFRSF13B, TNFRSF17, TNFRSF18, TNFRSF1B, TNFRSF4, TNFRSF9, TNFSF10, TNFSF14, TP73, TRAT1, TREML4, TRIB1, TRPM4, TSHZ3, TSPO2, TXNIP, TYROBP, UBE2QL1, UBTD1, ULBP2, VSIG4, XIRP1

Column: 41467_2025_67745_MOESM9_ESM.pdf-94-Unnamed_0
Genes (13): ASXL1, CBL, CD34, FLT3, GATA2, IDH1, IDH2, KMT2A, KRAS, NPM1, NRAS, RUNX1, TP53
